Paper: PMC6367716 (part 4 of 23)
Gene lists read by software from the paper's tables and supplementary files (Rummagene). Names were converted to human gene symbols, whatever the organism studied; row order is not kept.

Column: NIHMS1516330-supplement-9.xlsx-DE_genes-scalp_DEup
Caption: in psoriatic epidermis, present in scalp skin and foreskin, and sparse in truncal epidermis (**Table S8**)
Genes (616): A1BG, ABCA1, ABCD3, ABHD5, ABT1, ACOT13, ACP5, ACTN1, ACTR1A, ADISSP, ADPRS, ADRM1, AFMID, AGA, AGTRAP, AHI1, AIF1, AK1, AK2, ALDH2, ALDOA, AMZ2, ANKRD9, ANTXR1, ANXA8, AP1M2, AP1S2, APEH, APOBEC3A, APOC1, ARF3, ARFIP2, ARPC1A, ARPC1B, ARPC4, ASCL2, ATG3, ATG4B, ATIC, ATP5F1E, ATP5MF, ATP5MK, ATP6V0D1, ATP6V1B2, ATP6V1E1, AZI2, BAMBI, BCAP31, BCKDK, BCL3, BCL7B, BECN1, BLOC1S1, BLOC1S2, BLVRA, C11orf24, C15orf61, C18orf21, C19orf53, C1R, C1S, C5orf46, CA12, CAB39, CALM3, CAPZB, CBR3, CCDC107, CCDC112, CCDC124, CCDC174, CCDC25, CCDC86, CCS, CD151, CD2BP2, CD3D, CD47, CD52, CD68, CDC42SE1, CDK11A, CDK11B, CFAP251, CFAP68, CHI3L1, CHI3L2, CHMP1A, CHMP2A, CHST2, CIMAP1B, CIRSR, CISD1, CLEC3A, CLEC7A, CLIP1, CLPP, COA8, COMMD5, COMMD6, COPRS, COPS7A, COPS9, COPZ1, CORO1B, COX14, COX17, COX20, COX6B1, COX7A2, COX7C, COX8A, COXFA4L3, CREB5, CRLS1, CS, CSF2RA, CST6, CTSA, CTSB, CWC15, CWC25, CXCR4, CYB5B, CYP27A1, DCTN3, DDX56, DEFB4A, DGUOK, DHRS7B, DHX29, DNAJC2, DPM3, DPP8, DSTYK, DUOXA1, DUSP2, DUSP22, DYNC1LI1, E2F4, EBNA1BP2, EFTUD2, EGLN1, EIF2B1, EIF4A1, EIF5B, ELOB, ELOVL1, EMC3, EMC6, EMC7, EMC9, EMD, ENTPD1, EPHX1, EPHX3, ERG28, ERICH1, ESF1, FADD, FAM174C, FAM76A, FASTK, FASTKD4, FAU, FBXL15, FBXO22, FBXW2, FCGR2A, FDFT1, FDX1, FGL2, FHL3, FIS1, FLAD1, FRMD8, FUNDC2, G0S2, G6PD, GBP2, GFUS, GJB2, GJB5, GLIPR1, GNA15, GOLGA7, GORASP2, GOT1, GPR108, GPS1, GSTZ1, GTF2F2, GUSB, GYG1, H2AC25, HAX1, HDHD3, HGSNAT, HILPDA, HLA-DQA1, HLA-DQB1, HLA-DRA, HLA-DRB1, HLA-DRB5, HNRNPAB, HOOK2, HPS4, HRH2, HSD17B1, HSD17B2, HSPA1A, HSPBP1, IFI27L1, IFI27L2, IFI35, IL1RN, IL32, IL36G, IL4I1, IL7R, IMMP1L, INKA1, IPPK, IRF7, ISG20, ITSN2, KANSL2, KARS1, KAT5, KCNK1, KIAA0930, KIZ, KLRB1, KRT75, KRT79, KRTCAP2, KTN1, KXD1, KYNU, LCN2, LDHA, LGALS1, LGALS2, LGMN, LMF2, LPCAT3, LRG1, LSM10, LSM3, LTBP3, LTBR, LTF, LTV1, LUM, LYPLA2, MAEA, MAF1, MANBAL, MAP7D3, MAST4, MDK, MED8, MFF, MFHAS1, MGMT, MGP, MGST1, MICOS10, MIF, MOSPD3, MPC2, MPDU1, MPG, MRFAP1, MRFAP1L1, MRM2, MRPL2, MRPL30, MRPL4, MRPL40, MRPL41, MRPL43, MRPL49, MRPL52, MRPL54, MRPL57, MRPL9, MRPS11, MRPS12, MRPS18B, MRPS18C, MRPS34, MRPS6, MRRF, MS4A6A, MT-ND3, MTLN, MTRFR, MVP, MYH9, MYL9, N4BP1, NAA38, NAB2, NACA2, NAMPT, NAPRT, NAXE, NBEAL1, NDUFA13, NDUFA2, NDUFA3, NDUFAF6, NDUFB4, NDUFB7, NDUFC1, NDUFS3, NEIL2, NFKB1, NFYC, NHP2, NMB, NMRK1, NOL3, NOP16, NOPCHAP1, NR1H2, NSFL1C, NSRP1, NSUN5, NTMT1, NUBP2, NUCB1, NUDT14, NUDT22, OAZ1, ORMDL3, OST4, OTULIN, OXLD1, P4HB, PA2G4, PALLD, PARL, PDLIM5, PDLIM7, PDXK, PDZK1IP1, PEF1, PEMT, PES1, PEX16, PFDN1, PFDN6, PFKP, PGAM1, PGK1, PGM1, PIK3IP1, PLAAT3, PLTP, PML, PNPLA4, POLE3, POLR1E, POLR1F, POLR2C, POLR2E, POLR2I, POLR2J, POLR2L, POP4, PPAN, PPCS, PPP1R16A, PPP1R7, PPP1R8, PPP4C, PPP4R1, PRADC1, PRDX4, PRELID1, PRMT2, PRPF19, PRR13, PRSS23, PRXL2C, PSENEN, PSMB4, PSMD3, PSMD8, PSME3, PSMF1, PSMG3, PSMG4, PTGES, PTRH1, PYM1, R3HDM4, RAB2A, RAB31, RAB35, RAB7B, RALA, RANGAP1, RARRES2, RASSF7, RBFA, RBM42, RCAN1, REEP3, REEP4, RELB, RER1, RHOT2, RIC8A, RILPL2, RING1, RNASEH1, RNASEK, RNF115, RNF130, RNF135, RNF145, RNF181, ROMO1, RPF1, RPL27, RPL28, RPL34, RPL36, RPL37, RPL37A, RPL38, RPN2, RPS15A, RPS21, RPS25, RPS27, RPS28, RRP1, RRP15, RRP9, RSRC2, RTCB, RTF1, RTKN, RTL8A, RTL8C, RUSC1, RWDD4, S100A1, S100A13, S100A6, S100A7, S100A7A, S100A8, S100A9, S1PR5, SAA1, SAMSN1, SAP30BP, SAR1A, SARAF, SCO2, SDHAF2, SEC11C, SEC62, SELENBP1, SELENOS, SERPINB1, SERPINB6, SERPINB9, SHFL, SHISA5, SIGMAR1, SIL1, SLC16A1, SLC25A1, SLC25A26, SLC35A4, SLC35B1, SLC35H1, SLC39A1, SLC50A1, SLC52A2, SLC75A1, SLIRP, SMAP1, SMARCD1, SMIM26, SMPD1, SMUG1, SNAPIN, SNRPD2, SNRPF, SNRPG, SPI1, SQOR, SRD5A1, SRP68, SRPRB, SSNA1, ST3GAL6, STAMBP, STARD5, STK16, STX4, STX5, STXBP2, SUPT4H1, SUPT5H, SURF1, SURF2, SURF4, SYAP1, SZRD1, TADA3, TAGLN, TAP2, TARS3, TBC1D10A, TCEAL2, TCF25, THAP4, THAP7, THUMPD2, TIMM9, TINAGL1, TINF2, TM2D2, TMA7, TMED9, TMEM14B, TMEM160, TMEM179B, TMEM18, TMEM205, TMEM208, TMEM222, TMEM248, TMEM256, TMEM258, TMEM45A, TMEM9B, TMUB1, TMX2, TNF, TNFAIP2, TNFRSF14, TNFRSF1A, TNIP2, TNIP3, TPBG, TPD52L2, TPMT, TPP1, TRA2A, TRA2B, TRABD, TRAPPC1, TRAPPC3, TRIM47, TRNAU1AP, TSFM, TSG101, TUBB4B, TXLNG, UBA52, UBAC2, UBE2A, UBE2B, UBE2E2, UBE2F, UBE2Q2, UBL4A, UBL5, UQCC3, UQCR10, UQCR11, UQCRQ, URM1, UROD, UROS, USP22, UXT, VAMP3, VAMP8, VDAC1, VNN1, VPS4A, VPS72, WASHC3, WBP4, WDR1, WDR13, WDR18, WDR74, WIPI1, WTAP, XAF1, XBP1, YIPF3, YME1L1, YWHAB, ZC3H12C, ZC3H15, ZFAND2A, ZFAND2B, ZNF185, ZNF593, ZNF830, ZNF90, ZNRD2, ZSWIM7, ZYX

Column: NIHMS1516330-supplement-9.xlsx-DE_genes-trunk_DEdown
Caption: in psoriatic epidermis, present in scalp skin and foreskin, and sparse in truncal epidermis (**Table S8**)
Genes (1259): AASDH, AASDHPPT, AATF, ABCE1, ABCF1, ABCF2, ACAA1, ACAD9, ACO2, ACP1, ACSL4, ACTR6, ACYP2, ADAM17, ADAR, ADISSP, ADSL, AFG3L2, AGGF1, AGO2, AIDA, AIF1, AIMP1, AIMP2, AK6, AKR1A1, ALAD, ALDH16A1, ALDH7A1, ALDH9A1, ALG14, ALG3, ALG5, ALKBH2, ALOX5AP, AMOTL1, ANAPC10, ANAPC13, ANAPC7, ANK3, ANKRD26, ANP32B, ANTKMT, AOPEP, AP1B1, AP2S1, AP3B1, APEX1, APLP2, APPBP2, APPL1, APRT, ARB2A, ARF4, ARFRP1, ARIH2, ARL13B, ARL14EP, ARL16, ARL3, ARLN, ARMC1, ARMC10, ARPC2, ARPC3, ARV1, ASB8, ASCC3, ATAD3A, ATF6, ATG14, ATIC, ATP5F1B, ATP5F1C, ATP5MC3, ATP5ME, ATP5PB, ATP5PF, ATP5PO, ATP6V0B, ATP6V0E1, ATP6V1A, ATP6V1D, ATRAID, AURKAIP1, BAX, BCAS2, BCKDK, BDKRB1, BID, BLMH, BLOC1S4, BLVRB, BMS1, BOD1, BOD1L1, BOLA3, BOP1, BPHL, BRD8, BRIX1, BST2, BTBD10, BTBD7, BZW2, C14orf119, C1GALT1, C1QBP, C1orf21, C1orf35, C9orf85, CAB39, CACYBP, CALHM6, CAMTA1, CAPNS1, CAPRIN1, CAPZA1, CARD16, CARS1, CASC3, CBLC, CBX1, CBY1, CCAR1, CCDC107, CCDC124, CCDC137, CCDC174, CCDC25, CCL4L2, CCNC, CCNDBP1, CCNH, CCNT2, CCPG1, CCT2, CCT4, CCT5, CCT6A, CCT7, CD14, CD2BP2, CD320, CD37, CD58, CD82, CDC123, CDC26, CDC37L1, CDC40, CDC42, CDC42SE1, CDH3, CDK11A, CDK11B, CDK4, CDK5RAP3, CEBPZ, CELF1, CEP63, CERS2, CFAP97, CFDP1, CFLAR, CGAS, CHCHD1, CHCHD2, CHCHD5, CHID1, CHMP4A, CHORDC1, CHRAC1, CHST9, CHTOP, CIAO1, CIAO2B, CIAPIN1, CILK1, CINP, CISD3, CKMT1A, CKMT1B, CLCA2, CLEC10A, CLK1, CLPP, CLTA, CMC1, CMSS1, CMTM3, CMTR2, CNDP2, CNIH4, CNPY2, CNPY3, COA1, COA3, COA4, COA5, COA6, COA8, COG4, COIL, COMMD1, COMMD10, COMMD3, COMMD7, COMMD8, COMMD9, COPB2, COPS3, COPS4, COPS6, COQ7, COQ9, COX17, COX20, COX5A, COX7A2, COX7B, CPNE3, CREB1, CREM, CRIPT, CRLS1, CROT, CRYL1, CS, CSNK1A1, CSNK2A1, CSPP1, CTNNBL1, CTSS, CUEDC2, CUL5, CWC22, CWF19L2, CXCL8, CYBA, CYC1, CYCS, CYLD, CYTH2, CZIB, DAD1, DAG1, DAPK2, DAPP1, DBF4, DBNL, DCAF11, DCAF13, DCAF7, DCTD, DCTN3, DCTN6, DCTPP1, DCUN1D5, DDT, DDX1, DDX18, DDX21, DDX24, DDX27, DDX46, DDX49, DDX50, DDX54, DDX56, DECR1, DENND10, DERA, DERL1, DERL2, DESI2, DFFA, DHRS4, DHX29, DHX36, DIMT1, DKC1, DLD, DMAC2L, DNAJB1, DNAJB12, DNAJC1, DNAJC15, DNAJC19, DNAJC21, DNAJC7, DNAJC8, DNTTIP1, DPH3, DPH6, DPM2, DPP6, DPP7, DPP8, DPY30, DRAM2, DRG1, DRG2, DSTYK, DTD1, DTNBP1, DUSP11, DUSP23, DYNC1I2, DYNC1LI2, DYNC2I1, DYNLT1, DYRK4, EBAG9, EBNA1BP2, ECHDC1, ECHDC2, ECHS1, EEA1, EFCAB14, EFHC1, EFR3A, EHBP1, EHF, EIF1B, EIF2B2, EIF2B3, EIF2B5, EIF2S1, EIF2S2, EIF3I, EIF3J, EIF3K, EIF4E2, EIF4EBP1, EIF6, ELOC, EMC2, EMC8, EMG1, ENAH, ENOSF1, ENSA, ENY2, EPHA4, ERBB2, ERGIC2, ERLIN1, ERP44, ESCO1, ETNK1, EXOC1, EXOC3, EXOSC1, EXOSC3, EXOSC4, EXOSC7, FAF2, FAHD1, FAIM, FAM111A, FAM114A1, FAM120AOS, FAM133B, FAM162A, FAM174C, FAM204A, FAM50A, FARSA, FARSB, FASTK, FASTKD2, FBLIM1, FBXO22, FBXO7, FBXO9, FDPS, FERMT1, FEZ2, FH, FKBP1A, FKBP2, FKBP3, FNTA, FPR3, FRG1, FSAF1, FXYD5, G6PD, GABARAPL1, GADD45GIP1, GALK1, GALNT6, GAR1, GATB, GBP1, GCA, GCC2, GGA1, GHITM, GIGYF2, GINM1, GLIPR1, GLMP, GLO1, GLOD4, GLRX2, GLRX3, GM2A, GMFB, GMPR2, GNL2, GNL3, GOLGA7, GON4L, GOPC, GOSR1, GOT1, GOT2, GPANK1, GPAT4, GPATCH2, GPATCH4, GPN1, GPR108, GPR158, GPSM3, GRSF1, GSPT1, GSS, GSTA3, GSTM4, GTF2A2, GTF2E2, GTF2F2, GTF2H5, GTF3A, GTF3C6, GTPBP4, H2AC20, H3-3A, HACD3, HARS1, HAUS2, HDDC2, HDHD5, HEBP2, HEXA, HEXB, HIBCH, HIKESHI, HM13, HMCES, HMGN1, HMGXB3, HMGXB4, HNRNPC, HPF1, HPS5, HSBP1, HSD17B12, HSD17B4, HSPA14, HSPA6, HSPA9, HSPBP1, HSPE1, HTATIP2, IAH1, ICMT, IDH1, IDH3A, IDH3B, IER3IP1, IFI44L, IFIT2, IFNAR1, IFRD2, IFT20, IFT43, IFT57, IGFBP3, IGFL1, IGSF3, IK, IL33, ILKAP, IMMP1L, IMP3, IMP4, INIP, INTS10, IREB2, IRF4, IRF9, ISCA1, ISCA2, IST1, ISY1, ITPA, IWS1, JOSD1, JOSD2, KANSL2, KEAP1, KGD4, KIAA0930, KIAA1143, KIF2A, KIF3A, KIFBP, KIN, KLHDC8B, KPNA3, KRI1, KRR1, KRT6A, KRT6C, KRTCAP3, LAGE3, LAMP2, LAMTOR2, LAMTOR5, LAP3, LAPTM4A, LARP1B, LARP7, LAS1L, LENG1, LEO1, LEPROT, LEPROTL1, LGALS3BP, LIAS, LIMD2, LIPA, LLPH, LMAN1, LMBRD1, LMF2, LRR1, LRRC47, LSG1, LSM12, LSM6, LSM8, LYAR, LYPLA1, LYRM2, LYSET, M6PR, MAD2L2, MAEA, MAGOHB, MALSU1, MAP1LC3A, MAP3K1, MAP3K13, MAP3K4, MAP7D3, MAPRE1, MARCHF1, MARK3, MBD4, MCEE, MCFD2, MCMBP, MCRIP1, MCRS1, MCTS1, MDH1, MDM4, MEAF6, MED10, MED11, MED8, MESD, METAP2, METTL17, METTL23, METTL26, METTL5, METTL9, MFAP1, MFSD11, MGME1, MICOS13, MICU1, MIEN1, MIER1, MITD1, MIX23, MKKS, MLST8, MMAB, MMADHC, MMP12, MNAT1, MOK, MPC1, MPHOSPH10, MPHOSPH8, MPV17, MRM2, MRPL1, MRPL11, MRPL12, MRPL13, MRPL14, MRPL15, MRPL16, MRPL17, MRPL19, MRPL2, MRPL20, MRPL21, MRPL22, MRPL24, MRPL27, MRPL28, MRPL3, MRPL30, MRPL32, MRPL33, MRPL34, MRPL35, MRPL36, MRPL41, MRPL44, MRPL46, MRPL47, MRPL48, MRPL51, MRPL55, MRPL58, MRPS10, MRPS11, MRPS14, MRPS15, MRPS16, MRPS18A, MRPS18C, MRPS2, MRPS22, MRPS23, MRPS25, MRPS26, MRPS31, MRPS33, MRPS35, MRPS5, MRPS7, MRPS9, MRRF, MRTO4, MS4A6A, MSL3, MSRB1, MT-ATP6, MTDH, MTIF2, MTIF3, MTPN, MTRES1, MTX1, MX1, MYL6B, MZT2A, NAA10, NAA15, NAA20, NAA25, NABP2, NAE1, NANS, NAPG, NAXE, NBN, NCBP2, NCBP2AS2, NCBP3, NCK1, NCOA7, NDFIP1, NDUFA1, NDUFA12, NDUFA6, NDUFA8, NDUFA9, NDUFAB1, NDUFAF2, NDUFAF3, NDUFAF4, NDUFAF6, NDUFAF8, NDUFB1, NDUFB10, NDUFB11, NDUFB2, NDUFB3, NDUFB5, NDUFB6, NDUFB8, NDUFB9, NDUFS2, NDUFS3, NDUFS5, NDUFS6, NDUFV1, NDUFV3, NEFM, NEMF, NFU1, NFX1, NHP2, NIFK, NIP7, NIPA2, NME1, NME3, NME4, NMI, NMRAL1, NOC3L, NOL11, NOL7, NOL8, NOP10, NOP14, NOP56, NOP58, NPM3, NRBP1, NSMCE2, NSRP1, NSUN6, NT5C, NT5DC1, NTPCR, NUB1, NUDC, NUDT5, NUFIP1, NUP107, NUP35, NUP37, NUP42, NUP54, NVL, OARD1, OCA2, OCIAD1, OFD1, OTUD4, OXLD1, PACSIN3, PAFAH1B3, PAIP2, PAK1IP1, PAK2, PARK7, PARP14, PARP9, PBDC1, PCGF3, PCYOX1, PDAP1, PDCD10, PDCD11, PDCD2, PDCD5, PDHA1, PDZD11, PES1, PEX2, PFDN2, PFDN6, PGD, PGLS, PGM1, PGRMC1, PHACTR1, PHAX, PHB1, PHF11, PHF20, PHF20L1, PHF5A, PIGF, PINX1, PLD3, PLEKHJ1, PLGRKT, PLRG1, PMPCB, PNKP, PNO1, POGLUT1, POLD2, POLE3, POLR1E, POLR1H, POLR2G, POLR3H, POMP, PON2, POP4, POP5, PPAN, PPARGC1B, PPIB, PPID, PPIE, PPIF, PPIG, PPIH, PPIL3, PPM1G, PPME1, PPP1R7, PPP1R8, PPP2R3C, PRCP, PRDX2, PRDX6, PRKAG1, PRKAR2A, PRKRA, PRMT1, PRPF31, PRPF38B, PRPF39, PRPF40A, PRPF6, PRRC2C, PRRG4, PRSS23, PSENEN, PSMA1, PSMA4, PSMA5, PSMA7, PSMB2, PSMB5, PSMB6, PSMC1, PSMC2, PSMC3, PSMC4, PSMC5, PSMC6, PSMD1, PSMD10, PSMD11, PSMD13, PSMD14, PSMD2, PSMD4, PSMD7, PSMD8, PSMG2, PTGES2, PTGES3, PTGR1, PTN, PTPMT1, PTPN2, PTPRE, PTRH1, PTRHD1, PUF60, PUM3, PUS7L, PWP1, PWWP2A, PYCARD, QDPR, RAB13, RAB14, RAB27A, RAB2A, RAB7A, RAB8A, RABAC1, RABEP1, RABIF, RAC2, RAE1, RAF1, RANGAP1, RAP1B, RARS1, RARS2, RASA2, RASIP1, RASSF7, RBIS, RBM17, RBM22, RBM23, RBM25, RBM26, RBM28, RBM33, RBM39, RBM4, RBM42, RBM5, RBMX2, RBX1, RCC2, RCL1, RCN1, RDH14, REEP5, RESF1, REX1BD, REXO2, REXO4, RFXANK, RHOA, RIOK1, RIOK2, RIOX2, RMDN1, RMP64, RNASEH1, RNF113A, RNF115, RNF135, RNF149, RNF213, RNF34, RNF7, RNMT, RPA3, RPAP2, RPF1, RPF2, RPL26L1, RPL7L1, RPN2, RPP25L, RPP30, RPP38, RPS19BP1, RPUSD3, RRAGA, RRBP1, RRP1B, RRP7A, RRP9, RSU1, RTCB, RTF2, RTRAF, RUVBL2, RWDD4, RXYLT1, SAMM50, SAP30BP, SAR1B, SAT2, SCARB2, SCFD1, SDAD1, SDHB, SDHC, SEC11A, SEC11C, SEC13, SEH1L, SEL1L, SELENBP1, SELENOF, SELENOP, SELENOT, SERP1, SERPINB1, SERPINB8, SERPINB9, SF3A3, SF3B6, SFSWAP, SFT2D1, SFT2D2, SH3GLB1, SHFL, SHOC2, SIRAL2, SKIC8, SLC25A11, SLC25A37, SLC25A39, SLC31A1, SLC39A4, SLC4A7, SLC50A1, SLTM, SLX9, SMAD5, SMARCD1, SMIM14, SMIM7, SMNDC1, SMUG1, SNAP29, SNRNP27, SNRNP35, SNRPA1, SNRPB2, SNRPC, SNRPD1, SNRPD3, SNRPE, SNUPN, SNW1, SNX5, SNX6, SOCS6, SON, SPAG7, SPCS1, SPCS3, SPOP, SPPL2A, SPRYD7, SREK1, SRFBP1, SRP19, SRP72, SRPK1, SRRM1, SRSF10, SRSF11, SRSF7, SS18, SSB, SSBP1, SSR1, SSR3, SSR4, STAM, STAMBP, STAP2, STK16, STK25, STMN3, STMP1, STOML2, STRAP, STX12, STX8, SUB1, SUCLG1, SUGT1, SUMF2, SUMO3, SUPT16H, SURF6, SVBP, SVIL, SWI5, SYNCRIP, SYNJ2BP, SYNRG, SZRD1, TAF12, TAF1B, TALDO1, TATDN1, TBCA, TBCB, TC2N, TCN1, TCP1, TCTN3, TEX264, TFAM, TFDP2, TFG, TFPT, THOC1, THRAP3, THUMPD3, TIA1, TIAL1, TIMCC, TIMM10, TIMM10B, TIMM13, TIMM17A, TIMM22, TIMM50, TIMM8A, TIMMDC1, TIMP1, TJP1, TM2D3, TMA16, TMBIM4, TMCO1, TMED1, TMEM101, TMEM126A, TMEM126B, TMEM128, TMEM141, TMEM147, TMEM14A, TMEM14B, TMEM14C, TMEM160, TMEM167A, TMEM167B, TMEM18, TMEM208, TMEM223, TMEM237, TMEM243, TMEM33, TMEM41A, TMEM50A, TMEM60, TMEM69, TMEM70, TMEM79, TMEM87A, TMEM9, TMEM9B, TMX4, TOMM5, TOMM70, TP53RK, TPCN2, TPM3, TPM4, TRABD, TRAP1, TRAPPC2L, TRAPPC6A, TRIM13, TRIM22, TRIM27, TRIM4, TRIP11, TRMT13, TSEN34, TSG101, TSLIG3A, TSNAX, TSR2, TSTD1, TTC1, TTC17, TTF1, TUBG1, TUFM, TXLNG, TXN2, TXNDC15, TXNDC17, TXNDC9, TXNL1, TYW3, U2AF2, U2SURP, UBA6, UBAC2, UBE2J1, UBE2K, UBE2L3, UBE2V2, UBE2W, UBLCP1, UBXN2A, UBXN4, UFD1, UFL1, UFSP2, UHMK1, UMPS, UNC50, UPF3A, UPF3B, UQCC2, UQCC3, UQCC5, UQCRC2, UQCRFS1, USE1, USO1, USP16, USP31, USP36, USP7, UTP14A, UTP18, UTP3, UTP6, UXS1, UXT, VAPB, VCF2, VCP, VDAC1, VDAC3, VMA21, VPS25, VPS28, VPS36, VPS4B, VPS72, VTI1B, WASHC3, WDR12, WDR3, WDR33, WDR36, WDR45, WDR46, WDR70, WDR73, WDR82, WHR1, WIPI2, WWOX, XPA, XRCC5, XRN2, YAF2, YARS1, YDJC, YIF1A, YIF1B, YIPF2, YTHDC2, YWHAE, ZBED5, ZBTB35, ZC3H13, ZC3H8, ZC3HAV1, ZCCHC17, ZCCHC7, ZCCHC9, ZDHHC4, ZMPSTE24, ZNF24, ZNF273, ZNF32, ZNF37A, ZNF580, ZNF581, ZNF706, ZNF800, ZNF91, ZNHIT3, ZNRD2

Column: NIHMS1516330-supplement-9.xlsx-DE_genes-trunk_DEup
Caption: in psoriatic epidermis, present in scalp skin and foreskin, and sparse in truncal epidermis (**Table S8**)
Genes (476): AACS, ABHD2, ABL2, ACAP3, ACTN4, ADIPOR1, ADNP, AFDN, AGR3, AHNAK, AK4, ALKBH5, ALX1, AP3D1, APCDD1, APOD, ARC, ARFGAP2, ARHGEF10, ARHGEF37, ARHGEF4, ARID1B, ARL2BP, ARRDC3, ASPA, ATF5, ATF6B, ATG101, ATG2A, ATG4D, ATOSB, ATP6V0E2, ATP6V1H, BACE2, BAG1, BAG6, BARD1, BBC3, BCL2L12, BCL6, BLCAP, BMP4, BNIP3L, BORCS6, BRD4, BRI3, C11orf96, C19orf25, C1orf162, C1orf198, C22orf39, C6orf132, CA9, CAMK1D, CAMK2G, CAPN1, CASZ1, CAVIN1, CBX4, CCM2, CCZ1, CDCA3, CDCA5, CDKN1B, CDKN2C, CEBPA, CEBPB, CEBPG, CENPN, CEP20, CHIC2, CHST12, CHTF8, CIART, CKAP4, CLCN7, CLUH, CMC2, CNOT12, COL17A1, COL6A2, CORO1A, COX19, CRELD2, CRIM1, CRIP1, CSNK1E, CSRNP1, CTDNEP1, CTDSPL, CTNNB1, CTTN, CXCL1, CXCL9, CYB561A3, CYGB, CYP4F12, CYTH1, CYTIP, DAZAP1, DAZAP2, DCP1A, DDR1, DDX41, DHPS, DHRS1, DLGAP4, DLL1, DNAI3, DOK4, DONSON, DSTN, DUSP10, DUSP7, DVL2, DYNLL2, ECSIT, EFEMP1, EFNA3, EFNA4, EFNB1, EHD1, EIF3B, EIF3L, EIF4EBP2, ELOF1, EPHB3, EPN1, EPOP, EPPK1, EPS8L1, EPS8L2, ERF, ERLEC1, ETS2, EVPL, F2RL1, FAM107B, FAM3A, FAM89B, FAT2, FBRS, FCGBP, FEM1A, FGFBP2, FGFR3, FLNB, FN1, FN3KRP, FNIP1, FOSL2, FRAT2, GAS2L1, GAS7, GATAD2A, GEM, GGT6, GNA11, GNAI2, GNAL, GNB1, GNB2, GPC1, GPR183, GRTP1, GSKIP, GTPBP6, GTSE1, GZMA, H1-10, HCCS, HDGF, HEXIM1, HEY1, HIP1, HLA-DQA2, HMG20B, HMGA1, HNMT, HNRNPH1, HNRNPUL1, HOXC13, HOXC9, HPS1, HRAS, HSF1, HTRA1, ID4, IDH3G, IER5L, IFFO2, IFT27, IL17RE, ILK, INAVA, ING1, INHBA, INSR, IRF2BPL, IRF3, IRF6, IRX3, ITGA3, ITPKC, JAG1, JAG2, KCMF1, KHSRP, KIF1C, KIF21A, KIF22, KLC1, KLF13, KLF6, KLHL21, KPNA6, LACTB, LAMC2, LAMP3, LFNG, LGALS3, LGALSL, LMO7, LONRF1, LRRC42, LRRC8A, LRRCC1, LRRFIP1, LRRFIP2, LSP1, LUC7L2, LYNX1, MAD1L1, MAFF, MAFG, MAP2K2, MAP2K3, MAP2K7, MAPK1, MAPKAPK2, MAPKAPK3, MAPKAPK5, MARCHF6, MARCKSL1, MATN2, MAZ, MBD2, MED15, MED26, MED29, METRNL, MFGE8, MFN2, MID1IP1, MIDN, MIF4GD, MKNK2, MLF1, MLF2, MLXIP, MMP14, MMP24OS, MMP9, MOB2, MT1E, MT1F, MT1G, MT1H, MT1M, MT1X, MT2A, MT4, MTURN, MVB12A, MXI1, MYADM, MYH14, MYO1C, MYO9B, N4BP2L1, NFIX, NFKBIZ, NGEF, NHSL1, NHSL3, NIBAN2, NISCH, NLRP1, NOP2, NOP53, NOTCH3, NR1D1, NRG1, NUP62, NXF1, OLFM2, OSTF1, OTUD1, OVOL1, OXA1L, P2RX7, PABPN1, PALMD, PAQR4, PARD6G, PCBP2, PCDH7, PDK4, PDLIM2, PER1, PER2, PEX39, PFDN5, PGF, PHF23, PIM2, PKP1, PKP3, PLEKHF1, PLEKHH3, PMP22, PMPCA, PNPLA2, PNRC1, POSTN, POU2F3, POU3F1, PPDPF, PPFIA3, PPP1R13L, PPP1R14B, PPP1R14C, PPP1R18, PPP1R35, PPP6C, PRELP, PRKCB, PRKD2, PRPS2, PRR14, PSMD9, PTK6, PTOV1, PTP4A2, PTPA, PTPN14, PTPN6, PTPRS, RAB18, RAB21, RAB22A, RAB3D, RAB40C, RAB4A, RAB5B, RAD9A, RALGDS, RAMAC, RANGRF, RASAL2, RBM15B, RGMB, RGS10, RIPK4, RNF114, RNF187, RPN1, RPS26, RRAD, RSBN1, RXRA, S100A4, SACK1G, SAMD4B, SCAMP4, SCNM1, SDF4, SDHAF1, SEMA4B, SEPTIN1, SEPTIN4, SEPTIN6, SERTAD3, SESN1, SF3A2, SH3GLB2, SHTN1, SIAH1, SIRT2, SIRT7, SKI, SKIDA1, SLC10A3, SLC1A4, SLC2A4RG, SLC71A2, SMARCD2, SMURF2, SNAPC2, SNRPA, SNX27, SOD3, SORBS3, SOWAHC, SOX15, SPINT1, SPTBN2, SRSF6, SSBP3, SSH2, ST6GALNAC2, STARD10, STIM2, STK17A, STK24, STX10, STX11, SUN2, TAF3, TCEAL3, TENT5B, TFAP2A, TGFB1, THAP11, THOC6, TIMM17B, TIPE1, TLE1, TLE3, TM2D1, TMEM11, TMEM115, TMEM176B, TMEM43, TNFAIP3, TNFRSF18, TNS4, TOPORS, TPPP3, TRIM28, TRIR, TRPM4, TSC22D3, TSC22D4, TSLIG3C, TSPAN4, TSPYL2, TUFT1, TUSC1, U2AF1, UBALD2, UBE2S, UBL7, UBR4, UBTD1, UGCG, UPP1, VAMP2, VARS1, VPS51, WIPF2, WNT16, WNT2B, XG, YPEL3, ZBTB16, ZBTB7A, ZBTB7B, ZC3H6, ZFP36L2, ZNF263, ZNF296, ZNF511, ZNF574, ZNF703, ZNG1E

Column: NIHMS1516330-supplement-7.xlsx-foreskin_WNTI-Unnamed_0
Caption: epidermal subpopulations between anatomic sites, utilizing differential gene expression analysis (Figure 5; Experimental Procedures; **Tables S5**)
Genes (448): AASDH, ABCF1, ABHD17B, ABRACL, ACIN1, ACTA2, ACVR2A, ADAMTS1, ADAMTS4, ADD3, AHDC1, AKAP13, AKT2, ANKHD1, ANKLE2, ANKRD35, ANKRD36, ANLN, ANXA2, ANXA8, APTX, ARHGAP18, ARHGDIB, ARHGEF28, ASH1L, ATF3, ATF7IP, ATF7IP2, ATG14, ATRX, BACH1, BEX4, BHLHE40, BIRC6, BLOC1S6, BLTP1, BMP7, BRCA2, BRD10, BRD7, BSPRY, BTG2, BTN3A2, BUB3, BYSL, C15orf40, CA2, CADM1, CANX, CASP14, CASP8AP2, CAV1, CCDC43, CCDC90B, CCSAP, CD164, CENPK, CEP290, CEP68, CEP72, CEP78, CERT1, CHCHD7, CKLF, CLCN3, CLEC2B, CLK4, CLPX, CNKSR3, CNOT2, COASY, COMMD10, COX4I1, COX7C, CRCP, CSRNP1, CSTA, CSTB, CUX1, CWC27, CXCL10, CYP20A1, DAPL1, DCAF5, DCUN1D1, DDIT4, DDX17, DDX5, DENR, DGKA, DHX38, DLG1, DMXL1, DNAJA4, DNAJC10, DNMT1, DOCK1, DSC3, DSE, DUOX1, DUSP4, DYNC1H1, DYNLL1, ECHS1, EDN3, EEF1A1, EEF1D, EHF, EIF2B4, EIF3A, EIF3F, EMX2, EPC1, EPRS1, ERBIN, ERN1, EXOSC10, FABP5, FABP7, FAS, FBXW7, FNIP2, FRA10AC1, FRMD4A, FRYL, G2E3, GALNT3, GAPVD1, GATA3, GCSH, GJB3, GLUL, GMDS, GMPR, GNPDA1, GPBP1, GPI, GPT2, GRHL1, GRWD1, GUK1, GYPC, H1-1, H1-3, H1-4, H2BC15, H2BC21, H3-3B, HAT1, HEBP1, HERC6, HIRIP3, HLA-A, HMGB1, HNRNPA2B1, HNRNPU, HOOK3, HP1BP3, HR, HSP90AB1, HSPA5, ICA1, ICE2, ID3, IER3IP1, IFI16, IFI6, IFIH1, IFITM1, IFNGR1, IGF2, IL11RA, IL6ST, ILF3, INO80, INO80D, IRAG2, ISG20L2, ITPRIPL2, ITSN1, JAK1, KBTBD7, KCTD5, KIF20B, KIF5B, KLF10, KLHL42, KNOP1, KREMEN1, KRI1, KRT1, KRT13, KRT14, KRT18, KRT5, KRTDAP, KYAT3, LCE1C, LGALS7B, LIMA1, LMNB1, LNP1, LPAR6, LRATD1, LSM1, LSS, LUC7L, MALT1, MARK2, MBD4, MBTD1, MCC, MED13L, MED6, MEGF9, MEST, MFSD1, MGST2, MIA, MKI67, MMP17, MOB1A, MRPL1, MRPL19, MSH6, MSMO1, MT-ND1, MT-ND2, MT-ND4, MT1E, MTERF4, MYG1, MYLK, MYO10, MYO6, MYSM1, N4BP2L2, NAA16, NACA, NCAPG, NFAT5, NFATC2IP, NFKBIA, NKTR, NOAZFP, NRP2, NSA2, NTAN1, NUBP1, NUDCD3, NUP107, NUP37, OAS1, OGFRL1, OPA3, PAK2, PCM1, PCNA, PDGFC, PDIA3, PDIA6, PDK4, PDRG1, PDXDC1, PFDN5, PIK3C2A, PIP5K1A, PITPNA, PITX2, PKIB, PLAC9, PLBD1, PLEKHA5, PLEKHF2, PLPBP, PLPP2, PNISR, PNN, POLK, PPFIBP1, PQBP1, PRKAR1A, PRKCI, PRKD3, PRP4K, PRPF4, PRPF40A, PRXL2A, PSMD6, PTGER4, PTGES2, PTK2, PTPRF, PTPRK, PTPRZ1, R3HDM2, RAB3GAP1, RALB, RAMP1, RAPGEF5, RBM47, RBM6, REV1, RHOBTB3, RIOK3, RMDN1, RNF144B, RNF168, RNF20, RNF216, RNF43, RNF5, RPL19, RPL23, RPL24, RPL28, RPL29, RPL30, RPL31, RPL35, RPL35A, RPL36, RPL36AL, RPL37, RPL37A, RPL38, RPL4, RPL41, RPL9, RPLP1, RPLP2, RPP38, RPS10, RPS12, RPS13, RPS15, RPS15A, RPS16, RPS17, RPS20, RPS21, RPS24, RPS25, RPS28, RPS3A, RPS4X, RPS4Y1, RPS6KB2, RPS8, RPSA, RREB1, RYK, S100B, SCPEP1, SEC22C, SECISBP2, SERTAD4, SGK1, SH3BP2, SHMT1, SIN3A, SKP1, SLC2A3, SLC39A10, SLK, SMARCA1, SMARCA4, SMG6, SMIM12, SMOC2, SNRNP35, SPARCL1, SPG7, SPRR2D, SPSB3, SPTY2D1, SQLE, SRRT, ST3GAL4, STAT1, STRN3, SUGT1, SULT1E1, SYNPO2, TAF12, TBL1XR1, TBX3, TCEAL9, TCERG1, TCF12, TENT4B, TEX9, TGFBR3, THAP1, THAP2, THG1L, THOC2, THRA, TIMM44, TIMP3, TLE4, TMEM70, TPM2, TPRG1, TPT1, TRIB2, TRIM25, TRIM33, TRPS1, TRUB2, TSLIG3A, TSPAN10, TSPAN13, TSPAN14, TSPAN5, TTC14, TUBB2A, TUBGCP2, TUSC3, TYRP1, UBA52, UBE2R2, UBN2, UPF2, USP53, USP8, USPL1, UTRN, VPS26B, VPS35, WARS1, WIF1, XIAP, YIPF4, YLPM1, YTHDC1, ZBED6, ZC3H7A, ZDHHC12, ZFP36, ZMYM2, ZMYM4, ZNF326, ZNF430, ZNF622, ZNF770, ZNHIT6, ZPR1

Column: NIHMS1516330-supplement-7.xlsx-scalp_WNTI-Unnamed_0
Caption: epidermal subpopulations between anatomic sites, utilizing differential gene expression analysis (Figure 5; Experimental Procedures; **Tables S5**)
Genes (713): ABHD17B, ABI3BP, ACAA2, ACBD6, ACER3, ACIN1, ACTA2, ACVR2A, ADAMTS1, ADAMTS4, ADD3, ADRB2, AFF4, AHDC1, AKAP13, AKIRIN2, AKT2, ALDOA, AMD1, ANKHD1, ANKLE2, ANKRD35, ANKRD36, ANKRD36C, ANLN, ANXA1, ANXA2, ANXA8, APTX, AREG, ARHGDIB, ARHGEF28, ARL5B, ARL6IP6, ARPC4, ARRDC3, ASH1L, ATF3, ATF7IP, ATF7IP2, ATP1A1, ATP1B3, ATP5F1E, ATP5MF, ATP5MG, ATP5MJ, BACH1, BDP1, BEX4, BHLHE40, BIRC3, BIRC6, BLOC1S6, BLTP1, BMP7, BRCA2, BRD10, BRD7, BSPRY, BTG1, BTG2, BTN3A2, BUB3, BYSL, C15orf40, CA2, CADM1, CALML5, CALU, CANX, CAPN2, CASP14, CASP8AP2, CAV1, CBR1, CCDC43, CCDC90B, CCN1, CCNL1, CCNL2, CCSAP, CD151, CD164, CDC42, CDCA7L, CDK2, CDKN1A, CDKN2D, CDV3, CEBPB, CENPK, CEP290, CEP68, CEP72, CEP78, CERT1, CHD3, CIRBP, CITED2, CLCN3, CLK4, CLTB, CNKSR3, CNOT2, COASY, COMMD6, COPS9, COQ10B, COX4I1, COX6A1, COX6C, COX7A2, COX7C, COX8A, CRBN, CRCP, CREBL2, CRELD2, CSDE1, CSRNP1, CST6, CTSV, CUX1, CXCL10, CXCL14, CYP1B1, DAPL1, DCAF5, DDIT3, DDIT4, DDX17, DDX3Y, DDX5, DENR, DGKA, DHX38, DLG1, DMXL1, DNAJA1, DNAJC10, DNAJC8, DNMT1, DOCK1, DRAP1, DSE, DUOX1, DUSP1, DUSP10, DUSP4, DUSP6, DYNC1H1, ECM1, EDN3, EEF1D, EEF2, EFNA3, EGLN1, EGR1, EGR3, EIF1, EIF2B4, EIF3A, EIF4A2, EIF5, EMP3, EMX2, EPC1, EPHA2, EPRS1, ERBIN, ERN1, ERRFI1, ETV5, EXOSC10, FABP7, FAM13A, FAS, FAU, FBXO11, FBXW7, FGFR1, FGFR1OP2, FGL2, FNIP2, FOS, FOSB, FRA10AC1, FRMD4A, FRYL, FUS, G2E3, GADD45A, GADD45B, GALNT3, GAPVD1, GAS6, GCHFR, GCNT2, GCSH, GJB6, GLA, GMDS, GMNN, GMPR, GPBP1, GPI, GPNMB, GPT2, GRHL1, GRWD1, GTF2B, GTF2H5, GUK1, GYPC, H1-0, H1-1, H1-3, H1-4, H2AZ1, H2BC15, H2BC21, H3-3B, HAT1, HBP1, HCFC1R1, HDDC2, HEBP1, HERC6, HES1, HEXIM1, HINT1, HLA-A, HMGN1, HNRNPA0, HNRNPA2B1, HNRNPU, HOOK3, HOXA7, HOXA9, HOXC10, HOXC9, HP1BP3, HR, HSP90AB1, HSPA1A, HSPA2, HSPA5, HSPB1, ICA1, ID4, IER2, IER3, IER5, IFI27, IFI27L2, IFI6, IFIH1, IFITM1, IFITM3, IFNGR1, IFRD1, IGF2, IGFBP7, IL11RA, IL6ST, ILF2, ILF3, IMMT, INO80, INO80D, INTS13, INTS6, IRAG2, IRF1, IRF3, IRX2, ISG20L2, ISOC1, ITGB1, ITPRIPL2, ITSN1, JUN, JUNB, KATNBL1, KBTBD7, KCTD5, KDM5B, KIAA1191, KIF20B, KIF5B, KLF4, KLF5, KLF6, KLF9, KLHL24, KLHL42, KNOP1, KPNA2, KREMEN1, KRT1, KRT13, KRT14, KRT18, KRT19, KRT2, KRT5, KRT6B, KYAT3, LCE1C, LCORL, LGALS1, LGALS7, LGALS7B, LIMA1, LMNB1, LMO1, LNP1, LPAR6, LRATD1, LRPPRC, LRRC58, LSM1, LSM3, LSP1, LSS, LUC7L, LYPD6B, MACO1, MALT1, MARCHF5, MARCKSL1, MARK2, MASTL, MBTD1, MCC, MCL1, MED17, MED6, MEGF9, MEST, MFSD1, MFSD2A, MGST2, MIA, MIDN, MINDY2, MKI67, MLF1, MMP17, MPZL1, MRPL36, MRPL41, MRPS6, MSH6, MSMO1, MT-ATP6, MT-ND1, MT-ND2, MT-ND3, MT-ND4, MT1E, MT1X, MT2A, MTERF4, MXI1, MYC, MYG1, MYLK, MYO10, MYSM1, NAA16, NACA, NAMPT, NARF, NCAPG, NCKAP1, NCOR2, NDUFA13, NDUFB1, NDUFB3, NDUFB9, NDUFS6, NEDD9, NFAT5, NFATC2IP, NFIB, NFKBIA, NGLY1, NKTR, NOAZFP, NR1D1, NR4A1, NRP2, NSUN2, NT5C3A, NTRK2, NUAK1, NUBP1, NUDCD3, NUDT15, NUDT4, NUMB, NXT1, OAS1, OGFRL1, OPA3, OST4, PABPC1, PCDH7, PCF11, PCM1, PCNA, PCNP, PDCL3, PDGFC, PDIA6, PDK4, PDRG1, PDXDC1, PERP, PGAM1, PHACTR4, PIK3R1, PIP5K1A, PITPNA, PITX2, PKIB, PKM, PLAC9, PLEKHA5, PLEKHF2, PLIN2, PLK2, PLP2, PLPBP, PLPP2, PNN, PPFIBP1, PPIA, PPM1B, PPP1R10, PPP1R12B, PPP1R15A, PPP1R1C, PPP2R5E, PQBP1, PRDX1, PRKCI, PRKD3, PRP4K, PRPF4, PRRC2B, PSMD6, PSME1, PTAR1, PTBP1, PTGER4, PTHLH, PTP4A1, PTPRF, PTPRK, PTPRZ1, PYGB, QSER1, R3HDM2, RAB11FIP1, RAB3GAP1, RALB, RAMP1, RAPGEF5, RASSF10, RBM47, RBM6, RBM8A, RCAN1, RHOB, RHOBTB3, RIOK3, RIPK4, RLF, RNF139, RNF144B, RNF168, RNF20, RNF216, RNF43, RNF5, RNF7, RNPS1, ROCK1, ROMO1, RPL15, RPL19, RPL22, RPL23, RPL23A, RPL24, RPL27, RPL28, RPL3, RPL30, RPL31, RPL34, RPL35, RPL35A, RPL36, RPL36A, RPL36AL, RPL37, RPL37A, RPL38, RPL39, RPL41, RPL7, RPL7A, RPL8, RPLP0, RPLP1, RPLP2, RPS10, RPS11, RPS12, RPS15, RPS15A, RPS16, RPS17, RPS2, RPS20, RPS21, RPS24, RPS25, RPS26, RPS27, RPS28, RPS3, RPS4X, RPS4Y1, RPS5, RPS6, RPS6KB2, RREB1, RSRP1, RUNX1, RYK, S100A10, S100A16, S100A2, S100A6, S100A7, S100A8, S100A9, S100B, SAT1, SCAF11, SCML1, SCPEP1, SCRG1, SDC2, SEC22C, SEC61B, SECISBP2, SERF2, SERPINE2, SERPINF1, SERTAD3, SERTAD4, SF3B1, SFN, SGCE, SGK1, SH3BP2, SHMT1, SIAH2, SIN3A, SLC20A1, SLC25A6, SLC2A3, SLC39A10, SLCO3A1, SLK, SMARCA1, SMARCA4, SMG6, SNRPD2, SOCS3, SOD1, SOX4, SPARCL1, SPG7, SPON2, SPSB3, SPTSSA, SPTY2D1, SQLE, SRRT, SRSF3, SRSF6, ST3GAL4, STAT1, STAT3, STMN1, STRN3, SUCLG1, SULT1E1, SYNPO2, TAOK3, TAP1, TBCA, TBL1XR1, TBX3, TCEAL2, TCEAL9, TCERG1, TCF12, TCF7, TENT4B, TEX9, TFAP2C, TGFBR3, TGIF1, THAP1, THBS2, THOC2, TIMM44, TIMP3, TINAGL1, TIPARP, TJP2, TLE4, TLK1, TMBIM1, TMED5, TMPO, TNFSF10, TNKS2, TOB1, TOMM7, TP53BP2, TPM2, TPM4, TPRG1, TPT1, TRAK1, TRIB1, TRIB2, TRIM25, TRIM33, TRUB2, TSC22D1, TSC22D3, TSPAN10, TSPAN13, TSPAN14, TSPAN5, TTC14, TUBGCP2, TUSC3, TUT4, TXNDC17, TYRP1, UBA52, UBE2L6, UBE2R2, UBE2S, UBL3, UBL5, UBN2, UPF2, UQCR10, UQCRB, UQCRQ, USP53, USP8, USPL1, UTRN, VDR, VEZT, VGLL4, VPS26B, WARS1, WDR75, WHAMM, WIF1, XIAP, YBX1, YLPM1, YTHDC1, ZBED2, ZBED6, ZC2HC1A, ZC3H14, ZC3H15, ZC3H7A, ZCCHC10, ZDHHC12, ZDHHC3, ZFAND5, ZFP36, ZFP36L2, ZKSCAN1, ZMYM2, ZMYM4, ZMYM5, ZMYND8, ZNF143, ZNF148, ZNF326, ZNF430, ZNF622, ZNF770, ZNHIT6, ZPR1, ZRANB1
